Paper: PMC12611320
Gene lists read by software from the paper's tables and supplementary files (Rummagene). Names were converted to human gene symbols, whatever the organism studied; row order is not kept.

Column: CAM4-14-e71337-s004.xlsx-10_DEG_sig_res-GeneSymbol; CAM4-14-e71337-s004.xlsx-10_DEG_sig_res-Symbols
Genes (302): ABI1 ACTG1 ADGRE5 AHNAK AKAP13 AKR1C3 ALOX5AP AMD1 ANKRD12 ANKRD28 ANP32B ANXA1 ANXA2 ANXA6 AOAH APLP2 APOBEC3G AREG ARHGAP30 ARHGDIB ARL4C ASAH1 ATP2B1 ATP5MK ATP6AP2 B3GNT7 BIN2 BROX BRWD1 BZW1 C16orf54 C19orf53 CALM1 CAMTA1 CAPG CAVIN2 CBFB CCL2 CCL4 CCL5 CCND2 CD2 CD3D CD3E CD47 CD48 CD52 CD63 CD69 CD7 CD9 CD96 CDK2AP2 CDKN2D CEBPB CHTOP CIRBP CKLF CLDND1 CLEC2B CLIC3 CMC1 COMMD6 CORO1A CRIP1 CRTAM CSTB CTSD CXCR4 CXCR6 DCTN3 DDOST DECR1 DEPP1 DNAJB1 DNAJB6 DUSP1 DUSP10 DUSP2 EEF1B2 EEF2 EFHD2 EID1 EIF3F EIF4A2 ELF1 EMP3 ETFB EVI2A EVI2B EVL FCER1G FCGR3A FLNA FMNL1 FOXN3 FTH1 FXYD5 GADD45B GAPDH GLIPR2 GLUL GNG11 GNG2 GNLY GSTO1 GSTP1 GZMA GZMH GZMK H3-3A H4C3 HAVCR2 HCST HMGB2 HNRNPK HNRNPUL1 HOPX HSPA1A HSPA1B HSPA5 HSPB1 ID3 IDH3B IFI27 IFI27L2 IFI6 IFITM2 IFITM3 IGFBP2 IL2RB IL32 IQGAP2 ISG15 ITGA1 ITGA4 ITGAE ITM2C JUN KIR2DL4 KLF2 KLF3 KLRC1 KLRC2 KLRD1 KRT81 KRT86 LAT LAT2 LCK LCP1 LDHA LDLRAD4 LMNA LRRFIP1 LSM8 LSP1 LY6E LYAR M6PR MBP MECP2 METTL9 MRPL41 MRPL47 MRPL54 MT-ND2 MT1X MT2A MTPN MYADM NAA20 NAMPT NCF1 NCOA4 NDFIP2 NDUFC2 NOP10 NPC2 NR3C1 OCIAD2 OSTF1 OXNAD1 PAIP2 PAPOLA PCID2 PDIA3 PDLIM1 PHF20 PHYKPL PIN4 PLAAT3 PLAC8 PLEK PLIN2 PMF1 POLR2E POLR2L PPDPF PPP3CA PRMT9 PSMA6 PSME1 PTP4A1 PTP4A2 PTPN22 PYHIN1 RABAC1 RAC1 RAP1B RBM3 RBM39 RCN2 RCSD1 RGS1 RGS2 RHOH RIPOR2 RNASEH2C RNF181 RNMT RPL14 RPL17 RPL28 RPL36A RPN2 RPS10 RPS26 RPS3A RPS4Y1 RSL24D1 S100A10 S100A4 S100A6 SAMSN1 SAT1 SELL SERINC3 SERPINB1 SERPINB9 SH2D1B SH2D2A SH3BGRL SH3KBP1 SLC71A1 SLU7 SMAP2 SMC4 SNRPD2 SOCS3 SOD2 SPON2 SPRY1 SREK1 SRGAP3 SRGN SRRM2 SRSF5 STARD3NL STING1 STK17A STK17B STRAP TAGLN2 TALDO1 TBCD TCF25 TERF2IP TGIF1 TIMP1 TLE5 TMA7 TMIGD2 TMOD3 TMSB4X TNFRSF18 TOB1 TPI1 TPM4 TPST2 TRA2B TRAT1 TXK TXN TYROBP UBC UCP2 USP16 UTRN VIM VPS37B VPS4B WASF2 WBP11 XCL2 YWHAB YWHAH YWHAQ YWHAZ ZMAT2 ZNF331 ZNF683
